Paper: PMC11153515
Gene lists read by software from the paper's tables and supplementary files (Rummagene). Names were converted to human gene symbols, whatever the organism studied; row order is not kept.

Column: 41431_2024_1548_MOESM2_ESM.xlsx-2a_Immune_system-Supplementary_Table_2a_Genes_implicated_in_immune_system_development_and_immune_processes_n_27; 41431_2024_1548_MOESM2_ESM.xlsx-2a_Immune_system-Unnamed_4
Genes (27): USP20, SEC14L1, PTGFRN, TRAF5, TCF7, GATA3, KHNYN, TRAF3, TOLLIP, SH3BP5, BLNK, HS1BP3, MYO18A, CD96, SLA2, ZNF521, ZBP1, ENTREP1, LCK, ALPK1, PGLYRP4, LYN, CASP8, PIK3R1, NRROS, PTMS, HIVEP3

Column: 41431_2024_1548_MOESM2_ESM.xlsx-2b_Neuronal-Supplementary_Table_2b_Genes_implicated_in_neuron_development_and_function_including_ZEB2_itself_n_28; 41431_2024_1548_MOESM2_ESM.xlsx-2b_Neuronal-Unnamed_4
Genes (27): NRTN, PTPRG, PHACTR1, CHRNB4, PTPRD, SLC30A10, NRROS, PLXNB1, DPYSL3, HTR3A, MCTP1, GRIK1, CRMP1, KCNA2, DOCK3, SNCAIP, SPTBN1, EBF3, CALN1, ZEB2, KCNIP1, PACSIN1, CBLN3, EFNA1, CNTN5, CHRNA5, RGMA

Column: 41431_2024_1548_MOESM2_ESM.xlsx-2c_Embryo_development-Supplementary_Table_2c_Genes_implicated_in_various_morphogenic_processes_during_embryo_development_n_15; 41431_2024_1548_MOESM2_ESM.xlsx-2c_Embryo_development-Unnamed_4
Genes (14): NXN, GATA3, EFNA1, HOXB9, PHF21A, MLLT6, PKNOX1, RPGRIP1L, ZEB2, ARHGAP22, PBX1, GAB2, CANT1, EBF3

Column: 41431_2024_1548_MOESM2_ESM.xlsx-2d_Transcription_and_chromatin-Supplementary_Table_2d_Genes_which_products_act_as_transcription_factors_and_chromatin_remodelers_including_ZEB2_itself_n_21; 41431_2024_1548_MOESM2_ESM.xlsx-2d_Transcription_and_chromatin-Unnamed_4
Genes (19): ZNF521, GATA3, AHDC1, PHF21A, ZFHX3, HIVEP3, PKNOX1, PRDM16, MLLT6, HOXB9, PBX1, RCBTB1, MACC1, EBF3, ZBED2, ZEB2, TCF7, SERTAD2, ZNF334

Column: 41431_2024_1548_MOESM2_ESM.xlsx-Supplementary_Table_3-Unnamed_4
Genes (5): VSIG2, HIVEP3, SORBS2, ZEB2, VARS1
